Paper: PMC7523182 (part 2 of 4)
Source: Rummagene, which extracts columns of genes from supplementary tables. Genes are given as human symbols even where the study used another organism, and not in the table's order.

Column: Table_2.XLSX-Lipid_metabolism_pathways-ARSD
Caption: Click here for additional data file
Genes (25): ACADS, ACHE, ALOX15, CERK, CYP2A7, ELOVL5, ESYT2, ETNK1, FDX1, GCNT2, HACD3, HADHB, HEXA, HSD11B1, KDSR, MAPK9, NSDHL, PTGES3, SLC44A1, SPHK1, SQLE, SREBF1, TKFC, TM7SF2, UCP1

Column: Table_2.XLSX-Lipid_metabolism_pathways-PNPLA4
Caption: Click here for additional data file
Genes (23): ABCB11, ACACB, ACOT9, AGPAT3, B3GNT3, CHAT, CYP19A1, DBI, DGKE, FABP1, HADHA, HSD17B2, IDI2, JMJD7-PLA2G4B, KPNB1, LTA4H, MAPK10, NSDHL, ORMDL2, PGS1, SGPL1, SPTLC2, SUMF2

Column: Table_2.XLSX-Lipid_metabolism_pathways-MED24
Caption: Click here for additional data file
Genes (23): ACACB, AWAT2, B3GALT5, B4GALNT1, CSNK2A2, CYP11A1, CYP4A22, DGKD, FABP2, HADHA, HSD17B3, LPCAT2, MCEE, NEU3, NR1H3, PLA2G4A, PLA2G6, PRKCQ, SC5D, SOAT2, TM7SF2, VAPA, VAPB

Column: Table_2.XLSX-Lipid_metabolism_pathways-STARD3NL
Caption: Click here for additional data file
Genes (22): ABO, ACOX3, ACSL6, ADH7, AGPAT4, CRLS1, CYP21A2, ECHS1, FAAH, GGPS1, HADH, MGLL, MVK, OSBPL6, PCYT1A, PLA2G2E, RXRB, SGPP1, SMPD2, SMPD4, SRD5A1, STS

Column: Table_2.XLSX-Lipid_metabolism_pathways-ABHD5
Caption: Click here for additional data file
Genes (22): ADH6, AKR1B1, B4GALT3, DGKH, EPHX2, FDFT1, GLA, HADHB, HIBCH, HMGCS1, HSD17B1, LSS, ME1, ORMDL1, PITPNM2, PLA2G10, PLD1, PTGS1, RXRG, SGMS1, SMPD4, STAR

Column: Table_2.XLSX-Lipid_metabolism_pathways-PIK3C2A
Caption: Click here for additional data file
Genes (22): ACER3, ACSL6, ALDH3B2, B4GALT2, CRAT, CYP17A1, CYP19A1, FDPS, GLTP, HADH, HMGCL, HMGCR, IKBKB, JMJD7-PLA2G4B, LRP2, MMP1, OSBPL8, PIK3C3, PLA2G2A, PNLIPRP2, PTGIS, SMPD3

Column: Table_2.XLSX-Lipid_metabolism_pathways-MBTPS2
Caption: Click here for additional data file
Genes (22): ACOT7, ADH1B, ALOX5AP, CERK, CHPT1, CSNK1G2, CYP17A1, ESYT1, FA2H, GK, HSD17B11, HSD17B12, PCTP, PITPNM3, PLA2G4A, PMVK, PNLIPRP1, PRKAG3, SEC24A, SMARCD3, ST3GAL4, SYNJ2

Column: Table_2.XLSX-Lipid_metabolism_pathways-NR1H4
Caption: Click here for additional data file
Genes (22): ADH1C, ARSG, ASAH1, B4GALT4, CERS5, CYP11B1, CYP11B2, CYP2J2, GK2, IDH1, MBOAT1, MMUT, MVD, PLA2G3, PLA2G5, PNLIP, RXRA, SCAP, SCD, SLC27A5, SMPD2, STARD7

Column: Table_2.XLSX-Lipid_metabolism_pathways-ELOVL5
Caption: Click here for additional data file
Genes (22): ADH4, APOA5, CHKB, CYP11B1, CYP1B1, DGAT1, DHCR7, ENPP7, FDXR, GPAM, HADHA, ME1, MMAA, PLA2G6, PLPP2, PRKD2, PTGS2, SLCO1A2, ST3GAL3, SUMF1, TECR, TNFRSF1B

Column: Table_2.XLSX-Lipid_metabolism_pathways-ALOX5
Caption: Click here for additional data file
Genes (22): ADIPOR1, ARV1, B3GALT2, CERS2, CPNE3, CYP2C9, DBI, DEGS1, ECHS1, GGT5, GLYCTK, HSD17B6, MGLL, NCOA1, NFYB, OSBP, PLA2G12B, PLA2G2E, PNPLA3, RXRB, STARD4, UGCG

Column: Table_2.XLSX-Lipid_metabolism_pathways-DPEP1
Caption: Click here for additional data file
Genes (22): ABHD4, ADH5, AKR1B1, AKT1, ARSL, B3GALT1, CERT1, CYP2C8, DDHD2, DEGS1, GGT1, HSD17B7, INSIG2, LPL, MLYCD, PLA2G10, PLPP6, PTGS1, RXRG, SGPP1, STARD6, THEM4

Column: Table_2.XLSX-Lipid_metabolism_pathways-AGPS
Caption: Click here for additional data file
Genes (21): ACOT11, AKT2, ALDH1B1, ALDH9A1, ARSB, CERS3, DDHD1, ESYT3, HSD11B2, HSD17B2, LPCAT3, MED1, MTMR2, NEU4, PCBD1, PLA2G4B, PLTP, PTGR2, SLC25A1, ST8SIA1, UGT2B11

Column: Table_2.XLSX-Lipid_metabolism_pathways-CYP24A1
Caption: Click here for additional data file
Genes (20): ACHE, ACSF2, ALDH3A2, CPNE6, CYP11B2, CYP1A1, DGKQ, GLA, HELZ2, HSD17B14, MCAT, NEU2, NEU3, PDPK1, PLA2G2A, PLA2G2F, RETSAT, SAMD8, TNFRSF1A, UGT2A3

Column: Table_2.XLSX-Lipid_metabolism_pathways-OSBPL5
Caption: Click here for additional data file
Genes (20): ACAA2, ACER1, ACSL5, ALDH2, ALOX12, CSNK2A1, CYP1A2, ETNK2, GLB1L, HSD17B11, JAK2, PGS1, PLPP3, PRKD3, RAN, RXRA, S100A10, SCD, SLC25A17, UGT1A4

Column: Table_2.XLSX-Lipid_metabolism_pathways-ALAS1
Caption: Click here for additional data file
Genes (20): ACOT8, ADH1A, ARSK, CDS2, CYP2C9, CYP3A7, DGKB, DPEP3, ECI1, ESYT2, HSD3B1, HSD3B7, ILK, LEPR, LPCAT2, PLA2G4A, PLPP1, SGPP2, SUCLG1, TGS1

Column: Table_2.XLSX-Lipid_metabolism_pathways-NR1H3
Caption: Click here for additional data file
Genes (20): ABCD1, ACOT12, AKT3, APOC3, ASAH1, CRLS1, CYP4B1, DGKG, EHHADH, GPX7, HSD3B2, KDSR, LPIN2, PLA2G5, PPM1L, SEC24B, SMPD1, TSPO, UGT1A1, VNN1

Column: Table_2.XLSX-Lipid_metabolism_pathways-AGPAT4
Caption: Click here for additional data file
Genes (19): ACOX2, ACSM6, AKR1A1, AKR1B15, B3GALNT1, CPT1B, EHHADH, GCDH, GPX6, LGMN, MLYCD, NCOA2, ORMDL2, PITPNM2, PLA2G12B, PLPP2, PTGES2, SGMS2, UGT1A3

Column: Table_2.XLSX-Lipid_metabolism_pathways-PNPLA6
Caption: Click here for additional data file
Genes (20): ABCC1, ACOX3, ALDH7A1, ALDH9A1, CYP21A2, CYP2C19, DGKA, GLB1, LEP, MBTPS1, OSBPL8, PCCA, PCYT1B, PLA2G4B, PTGES, SLC10A1, SMPD1, SPTSSA, UGT1A10, VAPB

Column: Table_2.XLSX-Lipid_metabolism_pathways-CYP46A1
Caption: Click here for additional data file
Genes (20): ACACB, ACBD7, ACOX3, ACSBG1, B4GALT6, CARM1, CYP27A1, CYP2C8, CYP2U1, FDX2, HADHB, PITPNM3, PLA2G15, PLPP3, PTDSS2, SEC23A, SGPL1, SGPP1, UGT1A8, UGT8

Column: Table_2.XLSX-Lipid_metabolism_pathways-PI4K2B
Caption: Click here for additional data file
Genes (20): ACER1, ACOT1, ACOT8, ACSL1, CBR1, CDIPT, DECR1, ECHS1, GBA1, LIPC, NFKB1, OLR1, ORMDL1, PLA2G2F, PLA2G3, PRXL2B, SPTLC2, SRD5A2, TM7SF2, UGT1A7

Column: Table_2.XLSX-Lipid_metabolism_pathways-INPP4A
Caption: Click here for additional data file
Genes (19): ACAA1, ACADS, ARSJ, CBR1, CPT2, CYP2B6, DEGS2, DGKI, NFKBIB, PCYT2, PLD3, PON3, SBF1, SEC24D, SPTLC1, SUMF2, TBL1X, THEM5, UGT1A6

Column: Table_2.XLSX-Lipid_metabolism_pathways-MED17
Caption: Click here for additional data file
Genes (19): ACAA1, ACBD6, ALDH3B2, ALOX15, CA2, CBR3, CDS1, CHKB, CPT2, ENPP7, LCLAT1, NFKBIA, ORMDL3, PLA2G4C, PON2, SAR1B, SMPD3, UBE2I, UGT1A5

Column: Table_2.XLSX-Lipid_metabolism_pathways-HEXB
Caption: Click here for additional data file
Genes (18): ACAD11, AGPAT3, ARSI, CERS6, CPT1B, CSNK1G2, CYP2U1, CYP4A22, GGPS1, GPAT3, HSD17B10, HSD17B8, KDSR, MTMR3, NFKBIE, PRKAG2, PTPMT1, SQLE

Column: Table_2.XLSX-Lipid_metabolism_pathways-PIK3CB
Caption: Click here for additional data file
Genes (18): ACOX1, AGPAT4, AKR1C2, ALDH1A1, ANGPTL4, ASAH2, B4GALNT1, IKBKG, LHB, LSS, MAPKAPK2, MGLL, PITPNM1, PLA2G1B, PNPLA3, PTGR1, SPTLC3, UGT8

Column: Table_2.XLSX-Lipid_metabolism_pathways-PLEKHA5
Caption: Click here for additional data file
Genes (18): ABHD4, ACADVL, AKR1C1, ASAH2, CHKA, ECI2, FDPS, GM2A, GPAT4, HPGDS, LTA4H, MAPK8, PGS1, PIAS4, PTGDS, SLC27A2, SMPD2, SPHK1

Column: Table_2.XLSX-Lipid_metabolism_pathways-MSMO1
Caption: Click here for additional data file
Genes (17): ACER2, ALDH9A1, CHPT1, CPT1A, CUBN, CYP1A1, DDHD1, ECI1, HPGD, HSD17B4, LPL, LYPLA1, PHYH, PMVK, PSAP, PTGES, SMPD4

Column: Table_2.XLSX-Lipid_metabolism_pathways-THRAP3
Caption: Click here for additional data file
Genes (17): ACBD5, ACSL3, ALDH3A2, CA4, CPNE6, CYP1B1, FAAH2, FABP1, GLTP, GPX5, KPNB1, LPCAT3, MVD, NEU4, PCK2, PLA2G1B, PRKD1

Column: Table_2.XLSX-Lipid_metabolism_pathways-GALC
Caption: Click here for additional data file
Genes (17): ACSL4, ADH1C, ADPRM, ALOX12, BCHE, CERS5, CPT1A, CPT1C, CSNK2A1, CYP2C19, FASN, GPX1, HSD17B1, NEU1, PNPLA3, SPTSSB, STS

Column: Table_2.XLSX-Lipid_metabolism_pathways-TBXAS1
Caption: Click here for additional data file
Genes (16): ABCC3, ADH7, ARSH, CDIPT, CDS2, CPT1A, CYP4A22, DPEP2, ELOVL6, ESYT1, GPD2, PCK1, PCK2, PLPP1, SGMS1, UGT2A1

Column: Table_2.XLSX-Lipid_metabolism_pathways-ACAA1
Caption: Click here for additional data file
Genes (16): ARSG, CERS1, DGKQ, DHCR7, FABP4, GPX2, GPX4, HEXA, LPIN2, PLA2G4A, PLPP2, PTGES3, PTS, RELA, SC5D, SRD5A2

Column: Table_2.XLSX-Lipid_metabolism_pathways-ARSF
Caption: Click here for additional data file
Genes (15): AGPAT1, BMX, CDS2, CPT1C, CPTP, CYP4F11, GNPAT, GPX3, LTA4H, MAOA, OSBP, PLPP2, SEC24C, SRD5A1, STK11

Column: Table_2.XLSX-Lipid_metabolism_pathways-DGAT2
Caption: Click here for additional data file
Genes (14): ACAD10, AGPAT2, CERS2, CHD9, CYP3A43, CYP4F22, DGKB, FABP2, GPX4, HAO2, MTMR8, MVK, PLA2G2D, PPARA

Column: Table_2.XLSX-Lipid_metabolism_pathways-SPHK2
Caption: Click here for additional data file
Genes (13): CEL, CYP27B1, CYP4F3, CYP7B1, DEGS1, DGKG, GPAM, GPX2, HSD17B7, PCK1, PPARD, TBL1XR1, TRAF2

Column: Table_2.XLSX-Lipid_metabolism_pathways-MED29
Caption: Click here for additional data file
Genes (14): ACOT13, ALOXE3, GPAT2, MCEE, PCYT1B, PLA2G4E, PLBD1, PLPP3, PRKAB2, SCP2, SP1, SUMF1, UGT1A9, VDR

Column: Table_2.XLSX-Lipid_metabolism_pathways-AHRR
Caption: Click here for additional data file
Genes (14): ACAT2, AKR1D1, ALOX12B, DGKA, EHHADH, GDPD3, LIPF, LPGAT1, LTC4S, PPARA, PRKAB1, RXRA, SLCO1B3, UGCG

Column: Table_2.XLSX-Lipid_metabolism_pathways-MTMR1
Caption: Click here for additional data file
Genes (13): ALOX15B, AQP7, AUH, CERS3, DGKI, GGT6, HMGCS1, HSD17B12, INSIG1, PCCB, PLA2G12A, PRKAA2, VAC14

Column: Table_2.XLSX-Lipid_metabolism_pathways-CTSA
Caption: Click here for additional data file
Genes (13): ACADL, CYP8B1, GGT7, HMGCR, HPGD, MBOAT7, PHOSPHO1, PLA2G15, PLIN1, PPARA, PRKAA1, SAMD8, UGT2B10

Column: Table_2.XLSX-Lipid_metabolism_pathways-FAR2
Caption: Click here for additional data file
Genes (13): ARSL, CDIPT, CYP4A22, CYP4F2, FH, GGT5, GPCPD1, LCLAT1, MTF1, PECR, SEC24A, SOCS3, UGT2B7

Column: Table_2.XLSX-Lipid_metabolism_pathways-ME1
Caption: Click here for additional data file
Genes (12): CYP4F8, ESYT3, FABP3, HMGCS2, HPGDS, MTMR9, NCOA6, PLAAT1, SCAP, SCP2, TRADD, UGT2B4

Column: Table_2.XLSX-Lipid_metabolism_pathways-NFYC
Caption: Click here for additional data file
Genes (13): ACSL5, ALAD, CYP4F3, FABP5, GPAT3, MECR, NEU3, PLA2G2C, PLA2G5, PLD3, POMC, SREBF2, UGT2B17

Column: Table_2.XLSX-Lipid_metabolism_pathways-ELOVL1
Caption: Click here for additional data file
Genes (13): ACACA, ADIPOQ, CYP4A11, DHCR24, FABP6, GNPAT, GPD1, PLA2G4A, PLA2G4C, PLD2, PLPP3, PTGDS, UGT2B15

Column: Table_2.XLSX-Lipid_metabolism_pathways-IDI1
Caption: Click here for additional data file
Genes (11): ACO2, AKR1C3, FABP7, G6PC2, HAO2, LPCAT4, PLA2G2D, PLEKHA4, SCP2, SGPP2, SLC44A2

Column: Table_2.XLSX-Lipid_metabolism_pathways-PLPP1
Caption: Click here for additional data file
Genes (11): ACADM, ACSL5, AWAT1, CBR1, GLB1L, HSD11B1, IRS2, LPIN3, PIK3R2, PLA2G12A, PLA2G4E

Column: Table_2.XLSX-Lipid_metabolism_pathways-ACSL4
Caption: Click here for additional data file
Genes (11): ACSL1, ADIPOQ, FAAH, GPAT4, GRHPR, LTC4S, OSBPL9, PEMT, PIK3CG, PPM1L, TBXAS1

Column: Table_2.XLSX-Lipid_metabolism_pathways-RORA
Caption: Click here for additional data file
Genes (10): ACOT2, AGRP, CHKA, ELOVL4, GPAM, GPX1, PLAAT4, PLEKHA8, SGMS2, SLC27A6

Column: Table_2.XLSX-Lipid_metabolism_pathways-PLA2G10
Caption: Click here for additional data file
Genes (9): ACAT2, ACOT2, ARSK, G0S2, HMGCS2, PIP5K1B, PLAAT2, PLPP1, PRKAG1

Column: Table_2.XLSX-Lipid_metabolism_pathways-SLC44A1
Caption: Click here for additional data file
Genes (9): CEPT1, EHHADH, ELOVL3, G6PC1, MDH2, NFYB, PLEKHA1, PLPP2, SPTSSA

Column: Table_2.XLSX-Lipid_metabolism_pathways-GBA2
Caption: Click here for additional data file
Genes (9): AKR1D1, EPHX2, HSP90AA1, IRS1, LPIN1, LYPLA2, MTMR4, SGPL1, UBC

Column: Table_2.XLSX-Lipid_metabolism_pathways-CHAT
Caption: Click here for additional data file
Genes (9): ACADS, BCKDHB, CAMKK1, INPP4B, PLA2G2C, PNPLA8, PPARG, PTGIS, SMPD1

Column: Table_2.XLSX-Lipid_metabolism_pathways-CSNK2A2
Caption: Click here for additional data file
Genes (9): ACER1, ACOT9, AGPAT1, CAMKK2, PPARD, PTPMT1, SLC10A2, SLC44A5, UROS

Column: Table_2.XLSX-Lipid_metabolism_pathways-OSBPL3
Caption: Click here for additional data file
Genes (9): ACSL1, ACSL3, DEGS2, INSIG2, IRS4, PITPNM1, PLA2G2D, SELENOI, YWHAH

Column: Table_2.XLSX-Lipid_metabolism_pathways-PRKACA
Caption: Click here for additional data file
Genes (9): ACSL3, B3GALNT1, CHKA, HADHB, LDHA, LPCAT2, MED1, PTGIS, SCD5

Column: Table_2.XLSX-Lipid_metabolism_pathways-ALDH3A2
Caption: Click here for additional data file
Genes (9): ACOX1, ACSL4, CHPT1, CRYZ, GLB1, GPAT3, MCEE, PLA2G12A, SRD5A3

Column: Table_2.XLSX-Lipid_metabolism_pathways-SREBF1
Caption: Click here for additional data file
Genes (8): ACSL3, AGPAT2, ECHS1, ETNK1, HELZ2, LPCAT3, ORMDL3, RDH16

Column: Table_2.XLSX-Lipid_metabolism_pathways-ACADVL
Caption: Click here for additional data file
Genes (8): ACSBG2, ACSL4, CERS6, FIG4, INMT, OSBPL2, PCTP, PLD1

Column: Table_2.XLSX-Lipid_metabolism_pathways-ABCB11
Caption: Click here for additional data file
Genes (6): BCHE, CHKB, HSD17B3, SLC44A3, SPTLC3, UGDH

Column: Table_2.XLSX-Lipid_metabolism_pathways-PTGS2
Caption: Click here for additional data file
Genes (7): GSTZ1, MBOAT2, PIKFYVE, PISD, PPT1, STARD3, UGT8

Column: Table_2.XLSX-Lipid_metabolism_pathways-MGLL
Caption: Click here for additional data file
Genes (7): ETNK2, GPD2, HACL1, HSD17B7, IDH3B, PLD2, SPHK1

Column: Table_2.XLSX-Lipid_metabolism_pathways-HACD3
Caption: Click here for additional data file
Genes (7): ACER2, ACLY, MDH1, OSBPL10, PCYT1B, PLEKHA3, RAN

Column: Table_2.XLSX-Lipid_metabolism_pathways-ACAT1
Caption: Click here for additional data file
Genes (7): CRAT, GBA1, GPAT2, HSD17B4, PLA1A, PLA2G4A, PRKAB2

Column: Table_2.XLSX-Lipid_metabolism_pathways-PLD1
Caption: Click here for additional data file
Genes (7): ALOX5AP, ARSJ, AWAT2, ETFDH, GNPAT, LCAT, SLCO1B1

Column: Table_2.XLSX-Lipid_metabolism_pathways-ACACB
Caption: Click here for additional data file
Genes (7): CD36, CGA, CRLS1, ENPP7, MIGA2, MORC2, PLA2G2D

Column: Table_2.XLSX-Lipid_metabolism_pathways-ACER3
Caption: Click here for additional data file
Genes (7): ARSI, CYP27A1, ECI2, GPD1L, GPD2, HSD17B4, PIK3R3

Column: Table_2.XLSX-Lipid_metabolism_pathways-PIK3C3
Caption: Click here for additional data file
Genes (6): BAAT, CYP2J2, PLA2R1, PRKD1, RAB14, SDHD

Column: Table_2.XLSX-Lipid_metabolism_pathways-SYNJ2
Caption: Click here for additional data file
Genes (6): ACSL5, ASAH2, FADS2, GPAM, LPCAT1, TGS1

Column: Table_2.XLSX-Lipid_metabolism_pathways-OSBPL6
Caption: Click here for additional data file
Genes (6): AGPAT5, FDX1, HADHB, HSDL2, PLBD1, SPTSSB

Column: Table_2.XLSX-Lipid_metabolism_pathways-LIPE
Caption: Click here for additional data file
Genes (6): CYP19A1, CYP1B1, GM2A, HMGCS1, PIK3CA, PTDSS1

Column: Table_2.XLSX-Lipid_metabolism_pathways-FDFT1
Caption: Click here for additional data file
Genes (6): ABHD3, CH25H, CYP2C9, OCRL, PSAP, SDHC

Column: Table_2.XLSX-Lipid_metabolism_pathways-LRP2
Caption: Click here for additional data file
Genes (6): CD1D, CYP2C8, GPAT4, LPGAT1, SEC24B, SGMS1

Column: Table_2.XLSX-Lipid_metabolism_pathways-AACS
Caption: Click here for additional data file
Genes (6): GCDH, HADH, NEU4, PLA2G12A, PLA2G2F, SLC27A2

Column: Table_2.XLSX-Lipid_metabolism_pathways-SMARCD3
Caption: Click here for additional data file
Genes (6): GPD2, MBOAT7, NCOA2, NEU1, PLA2G4D, PTGR2

Column: Table_2.XLSX-Lipid_metabolism_pathways-OXCT1
Caption: Click here for additional data file
Genes (6): AGPAT3, ALDH3A1, ARSH, CYP11A1, GPCPD1, SLC27A2

Column: Table_2.XLSX-Lipid_metabolism_pathways-SLC27A5
Caption: Click here for additional data file
Genes (6): CYP1A1, HEXA, MBTPS1, PCYT1A, PLAAT1, SLC22A5

Column: Table_2.XLSX-Lipid_metabolism_pathways-STARD7
Caption: Click here for additional data file
Genes (6): ACP6, CERS1, CYP1A2, OSBPL1A, PDHB, PLA2G5

Column: Table_2.XLSX-Lipid_metabolism_pathways-SLCO1A2
Caption: Click here for additional data file
Genes (5): ALPI, CARM1, CPTP, PLD2, TDO2

Column: Table_2.XLSX-Lipid_metabolism_pathways-NCOA1
Caption: Click here for additional data file
Genes (5): CDS1, DPEP3, FASN, LBR, SLC44A2

Column: Table_2.XLSX-Lipid_metabolism_pathways-HADHA
Caption: Click here for additional data file
Genes (5): GC, NBN, PCTP, PLB1, PNPLA7

Column: Table_2.XLSX-Lipid_metabolism_pathways-AKR1B1
Caption: Click here for additional data file
Genes (5): CYP4B1, INPP5K, LIPH, PSME1, SRD5A1

Column: Table_2.XLSX-Lipid_metabolism_pathways-CPNE3
Caption: Click here for additional data file
Genes (5): CYP39A1, ETNPPL, LPIN3, PPARA, SLC27A3

Column: Table_2.XLSX-Lipid_metabolism_pathways-DDHD2
Caption: Click here for additional data file
Genes (5): EBP, NCAPH2, PLD4, SCD5, TPTE2

Column: Table_2.XLSX-Lipid_metabolism_pathways-HSD17B2
Caption: Click here for additional data file
Genes (5): BPHL, CBR4, GPD1, NSDHL, PEMT

Column: Table_2.XLSX-Lipid_metabolism_pathways-ACOX3
Caption: Click here for additional data file
Genes (5): MMUT, ODC1, PIK3C2B, PLAAT5, STAR

Column: Table_2.XLSX-Lipid_metabolism_pathways-MTMR2
Caption: Click here for additional data file
Genes (5): CA6, IDI2, MFSD2A, PLAAT4, PTGES2

Column: Table_2.XLSX-Lipid_metabolism_pathways-HSD17B14
Caption: Click here for additional data file
Genes (5): CYP17A1, DLD, PLA2G4F, PLAAT2, PTGES

Column: Table_2.XLSX-Lipid_metabolism_pathways-PGS1
Caption: Click here for additional data file
Genes (5): CEPT1, EPHX1, FADS1, PLA2G1B, TM7SF2

Column: Table_2.XLSX-Lipid_metabolism_pathways-LPCAT2
Caption: Click here for additional data file
Genes (5): ARF3, DLST, MBOAT1, SEC24D, THRSP

Column: Table_2.XLSX-Lipid_metabolism_pathways-CRLS1
Caption: Click here for additional data file
Genes (5): AKR1C2, FMO1, LCLAT1, LPIN1, MMAA

Column: Table_2.XLSX-Lipid_metabolism_pathways-SPTLC1
Caption: Click here for additional data file
Genes (5): ACSL1, AOC3, PHOSPHO1, PNPLA8, SAR1B

Column: Table_2.XLSX-Lipid_metabolism_pathways-CERS4
Caption: Click here for additional data file
Genes (5): GGPS1, OLAH, PTDSS2, SLC44A5, UROD

Column: Table_2.XLSX-Lipid_metabolism_pathways-PITPNM2
Caption: Click here for additional data file
Genes (5): ACOXL, CPT1A, LPCAT4, LSS, SELENOI

Column: Table_2.XLSX-Lipid_metabolism_pathways-OSBPL8
Caption: Click here for additional data file
Genes (5): CYP2U1, FDPS, HADHB, KMT5A, PLAAT3

Column: Table_2.XLSX-Lipid_metabolism_pathways-PITPNM3
Caption: Click here for additional data file
Genes (5): CYP11B1, DBI, GPAT3, PNPLA2, UBE2L6

Column: Table_2.XLSX-Lipid_metabolism_pathways-PTGS1
Caption: Click here for additional data file
Genes (5): CPNE7, CPT2, FDXR, MIF, PIK3C2G

Column: Table_2.XLSX-Lipid_metabolism_pathways-CRAT
Caption: Click here for additional data file
Genes (5): ETNK1, PLD6, PMVK, PRXL2B, SUCLG2

Column: Table_2.XLSX-Lipid_metabolism_pathways-ACOT7
Caption: Click here for additional data file
Genes (5): ALB, CBR1, CPOX, MTMR6, TMEM86B

Column: Table_2.XLSX-Lipid_metabolism_pathways-SCD
Caption: Click here for additional data file
Genes (5): MIGA1, PCTP, SMS, STARD4, THEM4

Column: Table_2.XLSX-Lipid_metabolism_pathways-HSD3B7
Caption: Click here for additional data file
Genes (5): ACOX1, CBR3, MVD, PIK3R5, PITPNB

Column: Table_2.XLSX-Lipid_metabolism_pathways-TECR
Caption: Click here for additional data file
Genes (5): ALOX15, CYP7A1, DGAT2L6, NTHL1, SLC44A3

Column: Table_2.XLSX-Lipid_metabolism_pathways-MED15
Caption: Click here for additional data file
Genes (5): ACOX2, CIDEA, CYP4A22, PI4KB, PLA2G6

Column: Table_2.XLSX-Lipid_metabolism_pathways-GGT5
Caption: Click here for additional data file
Genes (5): ACOT11, DGAT1, FASN, IDI1, PIP5K1A

Column: Table_2.XLSX-Lipid_metabolism_pathways-GGT1
Caption: Click here for additional data file
Genes (5): AADAT, ARF1, FABP6, PCYT2, PRKAA2

Column: Table_2.XLSX-Lipid_metabolism_pathways-SLC25A1
Caption: Click here for additional data file
Genes (5): ELOVL6, GPAT2, MAPKAPK2, MBOAT2, REEP6

Column: Table_2.XLSX-Lipid_metabolism_pathways-PLA2G3
Caption: Click here for additional data file
Genes (5): ETNK2, HPGDS, HSPH1, PLA2G4E, STARD5

Column: Table_2.XLSX-Lipid_metabolism_pathways-CYP2D6
Caption: Click here for additional data file
Genes (5): APEX1, CYP7B1, HPGD, PLA2G2A, PLEKHA6

Column: Table_2.XLSX-Lipid_metabolism_pathways-SBF1
Caption: Click here for additional data file
Genes (5): DHCR7, ELOVL7, NSDHL, PLA2G2E, RAB5A

Column: Table_2.XLSX-Lipid_metabolism_pathways-CHKB
Caption: Click here for additional data file
Genes (5): ACSL6, ADIPOR2, ARV1, LIPI, OSBPL10

Column: Table_2.XLSX-Lipid_metabolism_pathways-MCAT
Caption: Click here for additional data file
Genes (5): ACSL4, AGPAT1, MID1IP1, PLA1A, STARD6

Column: Table_2.XLSX-Lipid_metabolism_pathways-ARSA
Caption: Click here for additional data file
Genes (5): ACSS1, FAAH2, HSD11B2, PIK3R1, SLC44A4

Column: Table_2.XLSX-Lipid_metabolism_pathways-TSPO
Caption: Click here for additional data file
Genes (5): CSNK2B, CYP2C19, ENO3, SEC24C, TNFAIP8

Column: Table_2.XLSX-Lipid_metabolism_pathways-MTMR3
Caption: Click here for additional data file
Genes (5): AWAT2, CHD9, CPNE1, HACD1, IDH3G

Column: Table_2.XLSX-Lipid_metabolism_pathways-PNPLA5
Caption: Click here for additional data file
Genes (5): ACSF2, LGALS1, MIGA2, STARD10, TBL1XR1

Column: Table_2.XLSX-Lipid_metabolism_pathways-PNPLA3
Caption: Click here for additional data file
Genes (5): CYP11B2, DPEP2, INPP5E, METAP1, PISD

Column: Table_2.XLSX-Lipid_metabolism_pathways-SLC25A17
Caption: Click here for additional data file
Genes (5): ACAA2, ALDOA, CYP8B1, MTMR12, PLA2G4B

Column: Table_2.XLSX-Lipid_metabolism_genes-A4GALT
Caption: Click here for additional data file
Genes (1029): AACS, AADAT, ABCA1, ABCB11, ABCB4, ABCC1, ABCC3, ABCD1, ABHD3, ABHD4, ABHD5, ABO, ACAA1, ACAA2, ACACA, ACACB, ACAD10, ACAD11, ACADL, ACADM, ACADS, ACADSB, ACADVL, ACAT1, ACAT2, ACBD4, ACBD5, ACBD6, ACBD7, ACER1, ACER2, ACER3, ACHE, ACLY, ACO2, ACOT1, ACOT11, ACOT12, ACOT13, ACOT2, ACOT4, ACOT6, ACOT7, ACOT8, ACOT9, ACOX1, ACOX2, ACOX3, ACOXL, ACP6, ACSBG1, ACSBG2, ACSF2, ACSF3, ACSL1, ACSL3, ACSL4, ACSL5, ACSL6, ACSM3, ACSM6, ACSS1, ACSS3, ADH1A, ADH1B, ADH1C, ADH4, ADH5, ADH6, ADH7, ADIPOQ, ADIPOR1, ADIPOR2, ADPRM, ADSL, AGK, AGMO, AGPAT1, AGPAT2, AGPAT3, AGPAT4, AGPAT5, AGPS, AGRP, AGT, AHR, AHRR, AKR1A1, AKR1B1, AKR1B15, AKR1C1, AKR1C2, AKR1C3, AKR1C4, AKR1D1, AKT1, AKT2, AKT3, ALAD, ALAS1, ALB, ALDH1A1, ALDH1B1, ALDH2, ALDH3A1, ALDH3A2, ALDH3B1, ALDH3B2, ALDH7A1, ALDH9A1, ALDOA, ALOX12, ALOX12B, ALOX15, ALOX15B, ALOX5, ALOX5AP, ALOXE3, ALPI, AMACR, ANGPTL4, ANKRD1, AOC3, APEX1, APOA1, APOA2, APOA5, APOC3, APOD, AQP7, ARF1, ARF3, ARNT, ARNT2, ARSA, ARSB, ARSD, ARSF, ARSG, ARSH, ARSI, ARSJ, ARSK, ARSL, ARV1, ASAH1, ASAH2, AUH, AWAT1, AWAT2, B3GALNT1, B3GALT1, B3GALT2, B3GALT4, B3GALT5, B3GNT2, B3GNT3, B3GNT4, B3GNT5, B4GALNT1, B4GALT1, B4GALT2, B4GALT3, B4GALT4, B4GALT6, B4GAT1, BAAT, BCHE, BCKDHB, BDH1, BDH2, BLVRA, BMAL1, BMPR1B, BMX, BPHL, CA2, CA4, CA6, CAMKK1, CAMKK2, CARM1, CAV1, CBR1, CBR3, CBR4, CCNC, CD1D, CD36, CDIPT, CDK19, CDK8, CDS1, CDS2, CEL, CEPT1, CERK, CERS1, CERS2, CERS3, CERS4, CERS5, CERS6, CERT1, CGA, CH25H, CHAT, CHD9, CHKA, CHKB, CHPT1, CHUK, CIDEA, CIDEC, CLOCK, COMT, CPNE1, CPNE3, CPNE6, CPNE7, CPOX, CPT1A, CPT1B, CPT1C, CPT2, CPTP, CRAT, CREBBP, CRLS1, CROT, CRYZ, CSNK1G2, CSNK2A1, CSNK2A2, CSNK2B, CTSA, CUBN, CYP11A1, CYP11B1, CYP11B2, CYP17A1, CYP19A1, CYP1A1, CYP1A2, CYP1B1, CYP21A2, CYP24A1, CYP27A1, CYP27B1, CYP2A13, CYP2A7, CYP2B6, CYP2C18, CYP2C19, CYP2C8, CYP2C9, CYP2D6, CYP2E1, CYP2F1, CYP2J2, CYP2R1, CYP2U1, CYP39A1, CYP3A4, CYP3A43, CYP3A5, CYP3A7, CYP46A1, CYP4A11, CYP4A22, CYP4B1, CYP4F11, CYP4F12, CYP4F2, CYP4F22, CYP4F3, CYP4F8, CYP51A1, CYP7A1, CYP7B1, CYP8B1, D2HGDH, DBI, DDHD1, DDHD2, DECR1, DECR2, DEGS1, DEGS2, DGAT1, DGAT2, DGAT2L6, DGKA, DGKB, DGKD, DGKE, DGKG, DGKH, DGKI, DGKQ, DGKZ, DHCR24, DHCR7, DHRS7B, DLD, DLST, DPEP1, DPEP2, DPEP3, EBP, ECH1, ECHS1, ECI1, ECI2, EHHADH, ELOVL1, ELOVL2, ELOVL3, ELOVL4, ELOVL5, ELOVL6, ELOVL7, ENO2, ENO3, ENPP6, ENPP7, EP300, EPHX1, EPHX2, ERP29, ESRRA, ESYT1, ESYT2, ESYT3, ETFDH, ETNK1, ETNK2, ETNPPL, FA2H, FAAH, FAAH2, FABP1, FABP12, FABP2, FABP3, FABP4, FABP5, FABP6, FABP7, FABP9, FADS1, FADS2, FAM120B, FAR1, FAR2, FASN, FDFT1, FDPS, FDX1, FDX2, FDXR, FH, FHL2, FIG4, FITM1, FITM2, FMO1, FUT1, FUT2, FUT3, FUT4, FUT5, FUT6, FUT7, FUT9, G0S2, G6PC1, G6PC2, GABARAPL1, GAD2, GAL3ST1, GALC, GAPDHS, GBA1, GBA2, GBGT1, GC, GCDH, GCNT2, GDE1, GDPD1, GDPD3, GDPD5, GGPS1, GGT1, GGT5, GGT6, GGT7, GK, GK2, GK3, GLA, GLB1, GLB1L, GLIPR1, GLTP, GLUL, GLYCTK, GM2A, GNPAT, GPAM, GPAT2, GPAT3, GPAT4, GPCPD1, GPD1, GPD1L, GPD2, GPS2, GPX1, GPX2, GPX3, GPX4, GPX5, GPX6, GPX7, GRHL1, GRHPR, GSTM4, GSTZ1, H2AZ1, HACD1, HACD2, HACD3, HACD4, HACL1, HADH, HADHA, HADHB, HAO2, HCCS, HDAC3, HELZ2, HEXA, HEXB, HIBCH, HILPDA, HMGCL, HMGCLL1, HMGCR, HMGCS1, HMGCS2, HPGD, HPGDS, HSD11B1, HSD11B2, HSD17B1, HSD17B10, HSD17B11, HSD17B12, HSD17B13, HSD17B14, HSD17B2, HSD17B3, HSD17B4, HSD17B6, HSD17B7, HSD17B8, HSD3B1, HSD3B2, HSD3B7, HSDL2, HSP90AA1, HSPH1, HTD2, IDH1, IDH3B, IDH3G, IDI1, IDI2, IKBKB, IKBKG, IL4I1, ILK, INMT, INPP4A, INPP4B, INPP5D, INPP5E, INPP5F, INPP5J, INPP5K, INPPL1, INSIG1, INSIG2, IRS1, IRS2, IRS4, JAK2, JMJD7-PLA2G4B, KDSR, KMT5A, KPNB1, LBR, LCAT, LCLAT1, LCN1, LCN12, LCN15, LCN9, LDHA, LEP, LEPR, LGALS1, LGMN, LHB, LIPA, LIPC, LIPE, LIPF, LIPG, LIPH, LIPI, LPAR1, LPAR2, LPAR3, LPAR5, LPCAT1, LPCAT2, LPCAT3, LPCAT4, LPGAT1, LPIN1, LPIN2, LPIN3, LPL, LRP2, LSS, LTA4H, LTC4S, LYPLA1, LYPLA2, MAOA, MAPK10, MAPK8, MAPK9, MAPKAPK2, MBOAT1, MBOAT2, MBOAT7, MBTPS1, MBTPS2, MCAT, MCEE, MDH1, MDH2, ME1, MECR, MED1, MED10, MED11, MED12, MED13, MED13L, MED14, MED15, MED16, MED17, MED18, MED19, MED20, MED21, MED22, MED23, MED24, MED25, MED26, MED27, MED28, MED29, MED30, MED31, MED4, MED6, MED7, MED8, MED9, METAP1, MFSD2A, MGLL, MID1IP1, MIF, MIGA1, MIGA2, MIX23, MLYCD, MMAA, MMP1, MMUT, MOGAT1, MOGAT2, MOGAT3, MORC2, MSMO1, MTF1, MTM1, MTMR1, MTMR10, MTMR12, MTMR14, MTMR2, MTMR3, MTMR4, MTMR6, MTMR7, MTMR8, MTMR9, MTOR, MVD, MVK, NAGA, NBN, NCAPH2, NCOA1, NCOA2, NCOA3, NCOA6, NCOR1, NCOR2, NDUFAB1, NEU1, NEU2, NEU3, NEU4, NFKB1, NFKBIA, NFKBIB, NFKBIE, NFYA, NFYB, NFYC, NPAS2, NPY, NR1D1, NR1H2, NR1H3, NR1H4, NRF1, NSDHL, NTHL1, NUDT19, OCRL, ODC1, OLAH, OLR1, ORMDL1, ORMDL2, ORMDL3, OSBP, OSBPL10, OSBPL1A, OSBPL2, OSBPL3, OSBPL5, OSBPL6, OSBPL8, OSBPL9, OSTC, OXCT1, OXCT2, PCBD1, PCCA, PCCB, PCK1, PCK2, PCTP, PCYT1A, PCYT1B, PCYT2, PDHA1, PDHB, PDPK1, PECR, PEMT, PEX11A, PGS1, PHOSPHO1, PHYH, PI4K2A, PI4K2B, PI4KA, PI4KB, PIAS4, PIK3C2A, PIK3C2B, PIK3C2G, PIK3C3, PIK3CA, PIK3CB, PIK3CD, PIK3CG, PIK3R1, PIK3R2, PIK3R3, PIK3R4, PIK3R5, PIK3R6, PIKFYVE, PIP4K2A, PIP4K2B, PIP4K2C, PIP4P1, PIP5K1A, PIP5K1B, PIP5K1C, PISD, PITPNB, PITPNM1, PITPNM2, PITPNM3, PLA1A, PLA2G10, PLA2G12A, PLA2G12B, PLA2G15, PLA2G1B, PLA2G2A, PLA2G2C, PLA2G2D, PLA2G2E, PLA2G2F, PLA2G3, PLA2G4A, PLA2G4B, PLA2G4C, PLA2G4D, PLA2G4E, PLA2G4F, PLA2G5, PLA2G6, PLA2R1, PLAAT1, PLAAT2, PLAAT3, PLAAT4, PLAAT5, PLB1, PLBD1, PLD1, PLD2, PLD3, PLD4, PLD6, PLEKHA1, PLEKHA2, PLEKHA3, PLEKHA4, PLEKHA5, PLEKHA6, PLEKHA8, PLIN1, PLIN2, PLIN3, PLPP1, PLPP2, PLPP3, PLPP6, PLPPR1, PLPPR2, PLPPR3, PLPPR4, PLPPR5, PLTP, PMVK, PNLIP, PNLIPRP1, PNLIPRP2, PNPLA2, PNPLA3, PNPLA4, PNPLA5, PNPLA6, PNPLA7, PNPLA8, POMC, PON1, PON2, PON3, PPARA, PPARD, PPARG, PPARGC1A, PPARGC1B, PPM1L, PPP1CA, PPP1CB, PPP1CC, PPT1, PPT2, PRDX6, PRKAA1, PRKAA2, PRKAB1, PRKAB2, PRKACA, PRKACB, PRKACG, PRKAG1, PRKAG2, PRKAG3, PRKCQ, PRKD1, PRKD2, PRKD3, PRXL2B, PSAP, PSME1, PTDSS1, PTDSS2, PTEN, PTGDS, PTGES, PTGES2, PTGES3, PTGIS, PTGR1, PTGR2, PTGS1, PTGS2, PTPMT1, PTPN11, PTPN13, PTPRG, PTS, RAB14, RAB4A, RAB5A, RAN, RAP1GDS1, RDH11, RDH16, REEP6, RELA, RETSAT, RGL1, RORA, RUFY1, RXRA, RXRB, RXRG, S100A10, S1PR1, S1PR2, S1PR3, S1PR4, S1PR5, SACM1L, SAMD8, SAR1B, SBF1, SBF2, SC5D, SCAP, SCD, SCD5, SCP2, SDHA, SDHC, SDHD, SEC23A, SEC24A, SEC24B, SEC24C, SEC24D, SELENOI, SERINC1, SGMS1, SGMS2, SGPL1, SGPP1, SGPP2, SIN3A, SIN3B, SLC10A1, SLC10A2, SLC22A5, SLC25A1, SLC25A17, SLC25A20, SLC27A1, SLC27A2, SLC27A3, SLC27A4, SLC27A5, SLC27A6, SLC2A1, SLC2A4, SLC33A1, SLC44A1, SLC44A2, SLC44A3, SLC44A4, SLC44A5, SLCO1A2, SLCO1B1, SLCO1B3, SMARCD3, SMPD1, SMPD2, SMPD3, SMPD4, SMS, SOAT1, SOAT2, SOCS3, SORBS1, SP1, SPHK1, SPHK2, SPTLC1, SPTLC2, SPTLC3, SPTSSA, SPTSSB, SQLE, SRD5A1, SRD5A2, SRD5A3, SREBF1, SREBF2, ST3GAL1, ST3GAL2, ST3GAL3, ST3GAL4, ST3GAL5, ST3GAL6, ST6GALNAC3, ST6GALNAC4, ST6GALNAC5, ST6GALNAC6, ST8SIA1, ST8SIA5, STAR, STARD10, STARD3, STARD3NL, STARD4, STARD5, STARD6, STARD7, STAT3, STK11, STS, SUCLA2, SUCLG1, SUCLG2, SULT1E1, SULT2A1, SULT2B1, SUMF1, SUMF2, SUMO2, SYNJ1, SYNJ2, TBL1X, TBL1XR1, TBXAS1, TDO2, TECR, TECRL, TGS1, THEM4, THEM5, THRAP3, THRSP, TIAM2, TIPE1, TIPE2, TIPE3, TKFC, TM7SF2, TMEM86B, TNF, TNFAIP8, TNFRSF1A, TNFRSF1B, TNFRSF21, TP53INP2, TPTE, TPTE2, TRADD, TRAF2, TRIB3, TSPO, TSPOAP1, TXNRD1, UBC, UBE2I, UBE2L6, UCP1, UGCG, UGDH, UGT1A1, UGT1A10, UGT1A3, UGT1A4, UGT1A5, UGT1A6, UGT1A7, UGT1A8, UGT1A9, UGT2A1, UGT2A3, UGT2B10, UGT2B11, UGT2B15, UGT2B17, UGT2B28, UGT2B4, UGT2B7, UGT8, UROD, UROS, VAC14, VAPA, VAPB, VDR, VNN1, YWHAH
